Gene lists read by software from the paper's tables and supplementary files (Rummagene). Names were converted to human gene symbols, whatever the organism studied; row order is not kept.

Genes (18): C3, C4A, CCL13, CCL5, CCR5, CEBPB, CXCL3, CXCL5, IL10RA, IL13RA1, IL17C, IL1R1, IL5, IL9R, LTB, SPP1, TNF, TOLLIP
Column: v1.xml-Table_2-Human_Frontal_Cortex

Paper: PMC3877698
